Source: Rummagene, which extracts columns of genes from supplementary tables. Genes are given as human symbols even where the study used another organism, and not in the table's order.

Genes (11): BCL2A1, DGAT1, FAS, KLK15, LIPE, LPL, PNPLA2, PPARA, UCP1, UCP2, UCP3
Column: ECAM2013-492807.nxml--Target
Caption: an internal control. The sequences of primes used in this study are shown in **Table 2**  Primer sequencesPPARαRPPARγATGLHSLUCP1LPLSCD-1CPT1 (muscle)CPT1 (liver)ACOUCP3SREBP-1cACC-1ACC-2FASDGATAGPATGPATUCP2β-actin

Paper: PMC3556441
